Source: Rummagene, which extracts columns of genes from supplementary tables. Genes are given as human symbols even where the study used another organism, and not in the table's order.

Genes (7): MAPK3, SOS2, BAD, KAT5, MAPK1, CREB3, MKNK2
Column: 41597_2024_3562_MOESM1_ESM.pdf-89-Unnamed_0

Genes (16): BCL2L14, BCL2L11, PMAIP1, BAD, BOK, BCL2L13, BIK, BCL2L1, BMF, BCL2, BBC3, BCL2L2, BCL2L10, MCL1, BID, BAK1
Column: 41597_2024_3562_MOESM1_ESM.pdf-89-BCL2A1

Genes (94): MAP4K1, KCNJ12, VENTX, NOTCH3, BRCA1, DUSP3, MMP9, DUSP16, TRPM8, IGFBP1, CSNK1A1, PRKCH, IRF7, GKN1, TPR, CTNNAL1, CDKN1C, PDZD2, KDM4A, PNPT1, CDKN2B, SPIN1, MAP2K6, LGALS3, EPHA3, NANOG, SLC16A7, ZFP36, WRN, ID4, NEK6, RUVBL2, CHEK1, HSPA5, OTX2, RBX1, SMG1, FOXM1, PSMD14, ZMAT3, AURKA, TBX2, SFN, ABI3, MCL1, ZNF148, PROX1, TP53, HMGB1, NDRG1, MARCHF5, FBXO31, YPEL3, ASPH, TFAP4, MYLK, MAP2K3, SMARCB1, PRMT6, UBTD1, AKR1B1, NTN4, NINJ1, TNFSF13, TERF2, LATS1, RBP2, EZH2, WT1, KSR2, PEBP1, CEBPB, PIK3C2A, BAG3, SOX5, IRF5, CDK1, TACC3, SYK, TFDP1, SOX2, HEPACAM, PEX19, SNAI1, HDAC1, CIP2A, BHLHE40, ARPC1B, KDM5B, SUPT5H, NEK1, SRC, FXR1, GAPDH
Column: 41597_2024_3562_MOESM2_ESM.xlsx-Table_S1_senescence_gene-Unnamed_1

Genes (93): PRMT6, PROX1, WRN, MAP2K6, TP53, GAPDH, RBP2, MYLK, ASPH, VENTX, PEBP1, SNAI1, PRKCH, FOXM1, CIP2A, AURKA, SOX2, NOTCH3, BRCA1, CSNK1A1, KDM5B, YPEL3, SUPT5H, SOX5, BHLHE40, FXR1, WT1, RUVBL2, NTN4, UBTD1, DUSP3, SYK, AKR1B1, TNFSF13, EPHA3, HMGB1, KSR2, KCNJ12, CEBPB, KDM4A, TPR, SLC16A7, NEK1, CHEK1, ZFP36, HEPACAM, SMG1, ABI3, ID4, NEK6, ZNF148, CDKN2B, CDKN1C, CDK1, BAG3, PSMD14, IRF7, HDAC1, TERF2, NANOG, CTNNAL1, PEX19, TRPM8, FBXO31, LATS1, TFDP1, LGALS3, ZMAT3, SRC, HSPA5, TACC3, TBX2, MCL1, NINJ1, PIK3C2A, IGFBP1, MMP9, TFAP4, PDZD2, SMARCB1, GKN1, MAP2K3, DUSP16, EZH2, OTX2, IRF5, ARPC1B, PNPT1, NDRG1, SPIN1, SFN, RBX1, MAP4K1
Column: 41597_2024_3562_MOESM2_ESM.xlsx-Table_S1_senescence_gene-Unnamed_10

Genes (90): BAG3, MYLK, TERF2, SMARCB1, KDM5B, NTN4, PSMD14, PRKCH, IRF5, NOTCH3, RBX1, CEBPB, TP53, BHLHE40, DUSP16, IRF7, MAP2K3, AURKA, VENTX, PDZD2, LATS1, EPHA3, DUSP3, TACC3, FBXO31, NEK1, IGFBP1, SRC, ASPH, UBTD1, NINJ1, SFN, BRCA1, MCL1, MAP4K1, RUVBL2, ZNF148, TPR, NEK6, TRPM8, EZH2, ZMAT3, ARPC1B, SUPT5H, WT1, OTX2, TNFSF13, TFDP1, ID4, CDKN2B, SPIN1, PNPT1, SOX5, SMG1, AKR1B1, GAPDH, RBP2, FXR1, KCNJ12, PROX1, LGALS3, CTNNAL1, TFAP4, HEPACAM, CSNK1A1, NANOG, CIP2A, WRN, NDRG1, FOXM1, SNAI1, CDKN1C, PEX19, PEBP1, ABI3, HSPA5, SOX2, SLC16A7, CDK1, MMP9, CHEK1, SYK, MAP2K6, YPEL3, GKN1, HDAC1, HMGB1, ZFP36, PRMT6, TBX2
Column: 41597_2024_3562_MOESM2_ESM.xlsx-Table_S3_mutation_freq-Supplementary_Table_3_Mutation_frequency_of_CS_genes

Genes (67): ZNF148, AURKA, NTN4, HDAC1, KDM5B, PSMD14, PDZD2, CIP2A, TBX2, CDK1, ABI3, TFAP4, DUSP16, SLC16A7, YPEL3, MYLK, ASPH, TERF2, EZH2, IRF7, WT1, SFN, MAP2K3, BAG3, SUPT5H, TP53, TFDP1, CEBPB, PEBP1, SOX5, NEK6, CDKN2B, BHLHE40, FBXO31, IRF5, MAP2K6, GAPDH, RBX1, RUVBL2, NOTCH3, ARPC1B, HSPA5, PEX19, TNFSF13, TPR, UBTD1, BRCA1, VENTX, SMARCB1, LGALS3, TACC3, SRC, FOXM1, KCNJ12, PNPT1, NDRG1, NINJ1, MCL1, SNAI1, DUSP3, CHEK1, CSNK1A1, FXR1, CTNNAL1, MAP4K1, MMP9, PRKCH
Column: 41597_2024_3562_MOESM2_ESM.xlsx-Table_S4_signature_gene-Supplementary_Table_4_Genes_that_used_to_compute_senescence_signature_score

Genes (64): DGKB, CTNNB1, CNTNAP4, IDH1, PIK3R1, PRDM9, TBX5, CD177, KIT, FAM47C, RB1, MUC16, BRINP3, ADAMTS16, RYR2, C18orf54, MAGEA8, CDH10, USH2A, HRAS, DNAH8, MYH1, PDYN, PCDH11X, FGFR3, CTNNA2, COL6A5, CSMD3, BRAF, OR1C1, ANKRD13B, SI, SORCS1, PIK3CA, TP53, KRT73, FAM135B, SLC26A7, CNTNAP2, NAV3, MUC17, FAM47A, FSHR, SPTA1, SYNE1, SLC8A1, CIC, PTEN, ABCB7, LRP2, LAMA2, KRAS, PPP2R1A, PREX1, RYR3, BRWD3, TTN, OR2T2, ZNF479, ZNF804B, CFAP61, ZNF536, CCNB3, TNR
Column: 41597_2024_3562_MOESM2_ESM.xlsx-Table_S5_SNVs-Supplementary_Table_5_Genes_that_significantly_mutated_in_different_signature_groups_high_vs_low

Paper: PMC11228048
